Paper: PMC11119780
Source: Rummagene, which extracts columns of genes from supplementary tables. Genes are given as human symbols even where the study used another organism, and not in the table's order.

Column: diseases-12-00087.nxml-Table_1-Acronym
Genes (6): ATM, BRCA1, BRCA2, HOXB13, MRC1, PALB2
